Source: Rummagene, which extracts columns of genes from supplementary tables. Genes are given as human symbols even where the study used another organism, and not in the table's order.

Genes (7): CYBRD1 FTH1 FTL GAPDH IREB2 SLC40A1 TFRC
Column: 41419_2019_1854_MOESM1_ESM.doc-3-Target_genes
Caption: DFO (catalog number D9533) and FeCl3 (catalog number **1**)  Revised Supplementary Material

Paper: PMC6698482
